Paper: PMC10845528
Gene lists read by software from the paper's tables and supplementary files (Rummagene). Names were converted to human gene symbols, whatever the organism studied; row order is not kept.

Column: 12989_2024_Article_566.nxml-Table_1-Unnamed_0
Genes (7): NOS1, CARTPT, PPP1CB, TFF2, VIP, CLDN11, GAL
